Paper: PMC8543758
Gene lists read by software from the paper's tables and supplementary files (Rummagene). Names were converted to human gene symbols, whatever the organism studied; row order is not kept.

Column: v1.xml-Table_1-Cytokine
Genes (15): CCL3, CCL4, IL2, IL6, MMP3, IL4, CD44, IL10, SFTPD, IL18, IL13, ADAMTS13, MIF, HGF, CCL2
